Gene lists read by software from the paper's tables and supplementary files (Rummagene). Names were converted to human gene symbols, whatever the organism studied; row order is not kept.

Genes (18): CHD9, RRAS2, PAFAH1B3, TOGARAM1, ID3, PRRG4, RTF1, PSMD11, NDUFS8, UPF3A, CEP70, SKAP2, ZNF205, MTHFD1, YLPM1, THRAP3, IFIH1, SLC35F5
Column: NIHMS916176-supplement-2.docx-2-qRT-PCR_2
Caption: that downregulation of both STAT3 and GLI1/tGLI1 significantly reduced expression of Cep70 and UPF3A (**Supplemental Fig 1**)

Paper: PMC5948110
